Paper: PMC10867445 (part 1 of 4)
Source: Rummagene, which extracts columns of genes from supplementary tables. Genes are given as human symbols even where the study used another organism, and not in the table's order.

Column: mmc2.xlsx-Table_S3-Unnamed_1
Genes (5): HOXB9, CKB, TGFBR3, IGF2BP2, GAPDH

Column: mmc2.xlsx-Table_S4-Table_S4_The_differentially_expressed_genes_in_ccRCC_based_on_TCGA_datebase
Genes (2454): CORO7, WDR72, PLAT, RPLP0, SLC22A7, COXFA4L3, ATP6V1C2, ALOX5, APOC1, ABCG1, DACH1, CNTN3, DGAT2, ACAA1, MARCKS, PIP5K1B, MT-CYB, MYH10, ODAM, RTP4, CDH6, SUSD4, LAT2, TGFB1, LSAMP, CACNA2D4, NRXN2, CNGA1, SIM1, CDHR3, CHST15, CLCNKA, ERGIC1, MAL2, CCND1, KCNMB2, FAM180A, HAPLN3, H2BC12, TMEM74B, WT1, DIRAS3, FBLN7, TRADD, GNG7, AVPR2, KCNJ2, ITGB6, DOCK6, FOXA3, CACNA2D2, G0S2, OVOL1, CRABP1, LCN2, LARGE2, ALB, NECTIN4, CACNA2D3, MT1H, NCF1, CHST13, FUT3, SLC10A2, EVA1C, ATP6V1G3, DACT2, PPP1R18, SFTA2, TLR3, NPY1R, APOBR, LIMD2, FAXC, ANLN, NFAM1, TRIM55, TFEC, CSDC2, TESPA1, RIPPLY1, DAG1, CD300LG, AIF1L, OAS2, NUDT1, APOL1, ASPNAT, WFDC2, SOD3, PLCD4, ADRA1B, ACKR3, PER2, IFNGR2, EDA2R, GIMAP5, TMT1B, SLC17A4, MARVELD3, IL4R, DNASE1, NCF4, COL3A1, FCER1G, POU5F1, MYO10, NINL, PRSS22, GLRB, PAPPA2, S100A14, DUSP4, MAGI2, SLC12A3, ISLR, MTMR11, NLRP3, PRR35, MOB1B, CARD11, GAS2L3, XCL2, EBF2, CLDN16, PYHIN1, CDCA2, CAPN3, SLC16A1, GABRA2, ADGRV1, SEC16B, RIN3, LAD1, PRODH2, INSIG2, CD5, KRT7, CYP4A22, SUCLG2, CHRDL2, CA4, OLFM4, DRAM1, FOXJ1, LCP1, PIEZO2, GLB1L, CD14, LILRB3, LAG3, MUC13, CDKN2C, VTCN1, PRSS8, LOXL2, LURAP1L, MAN2B1, LPAR5, NOS1AP, CYP17A1, MSC, KCNE3, TSPAN1, HOXB9, PSORS1C1, ENO2, AFMID, SCUBE1, NCOA7, METRNL, ATP5F1A, S1PR4, ACTA2, BSND, F11, MXI1, RCN1, LILRA6, ACSM3, ESRP1, ANXA13, SLC34A3, BDKRB1, MTTP, ACOX2, PLIN5, SHISA3, PROM2, BAX, CYP27B1, SH3BP1, DDX3Y, ANKRD9, FTCD, HTRA1, JPH2, FRZB, ERBB2, BTNL9, PLK1, RASSF10, IFNAR2, CDCA7L, CLRN3, HK2, EMILIN2, PTGER3, SFRP2, CD3G, DNAH11, ITGAX, AFP, CRHBP, ACAD11, MCAM, BTN2A2, SLC43A3, TRIM22, MAN1A1, ZMYND12, ASPDH, F12, INSR, IL21R, ITPR2, GDF6, DCLK1, ADHFE1, TPPP2, CD276, GGACT, NXPH4, DOK7, SLC5A8, FSTL3, ANK2, TFAP2A, FPR1, MLIP, SLC16A7, MATN2, SLC12A1, UQCRC1, ITGA4, MICAL1, FCRL6, NMB, TMPRSS4, NOL3, MUC1, ITGAM, TPP1, CHL1, CXCL12, IKZF1, PTGDS, TPSAB1, SYT7, SLC9A4, PLOD3, CKMT1A, CA8, HLA-G, HEPACAM2, EVI2A, TUBB6, ST6GALNAC2, P4HA1, PTPN13, NGFR, GASK1B, HNRNPU, PRSS23, OGDHL, ARHGAP22, LGALS2, APLNR, APCDD1L, MCHR1, TBC1D10C, AEN, VAMP5, DNAJB13, B4GALNT2, PAQR5, LTF, TJP3, CD248, GLRX5, CD74, PSMB10, CAV2, DNASE1L3, PPM1H, RUNX1, CEL, NTRK2, CASP4, CFAP95, NPIPA1, TSPAN4, MAP7D3, GZMA, GMIP, GAS1, TMCC1, CLDN11, CD4, DTX3L, EFNA1, OLFML2A, HSPB8, CFD, VGLL1, COL8A1, GPR34, HAMP, STK10, CRIP1, USP46, ADCY7, STK32A, BCO1, RHOJ, LRRC19, BMP2K, CPA3, HSF4, CYP8B1, CAND2, PIGR, FSTL4, TNFAIP6, VDR, CEACAM1, GM2A, SASH3, LY6E, NEK6, RAB37, MYO1F, IL10RB, SIPA1L2, FAM110B, CES3, CD27, HOXD1, ADAMTSL2, WAS, CD163L1, PCDHGC3, MRPS25, ITGAL, CD3E, ANK3, CHIT1, SLC14A1, RAB24, PKMYT1, TYROBP, BGN, FAM184A, RHOH, PALS1, TFCP2L1, S100A10, SLC25A25, SLC4A9, GAPDH, TLR2, GBP2, PREX2, TOX2, SELENBP1, ABLIM3, CHST11, SLC25A33, CAPN15, TSC22D3, CCSER1, PYCARD, CLDN8, OLFML2B, PRLR, CPE, APBB1IP, FGFBP2, CLEC18A, SMIM10, SLC16A10, SYT17, SLA, NKAIN4, RPS19, TMC8, SHMT2, CCN2, JCHAIN, FOLR3, CREB5, C2, GABARAPL1, TGFBR3, PDHB, MYOF, RGS18, CYFIP2, IL6R, KCNIP1, LCK, GALNT3, CRYAA, EFEMP2, MAPK8IP3, PTPRCAP, TRIM15, SSPN, ACADSB, NINJ2, PTHLH, GPR176, MCTP2, SLC25A29, ANGPTL3, DLL4, KCNK3, TRAF3IP2, SPMIP6, CCDC102B, RPS6KA6, PIK3R5, VCAN, GPR171, KSR1, YWHAH, PPFIA4, KLRD1, ACAN, IRF2BPL, LPCAT1, ILDR1, SLC48A1, SLC25A5, CENPU, RASL12, CORO2B, SOWAHA, GUCY1B1, CYP3A5, MYO6, SLC51B, CREB3L3, HOXA7, RAP2B, PLA2R1, EMB, C3orf52, APOBEC3H, PITPNC1, PABPC1L, EPB41L4B, OR2A4, SEMA6D, CTSV, CSF1R, LDHA, TTC36, RGS19, HADH, TPX2, DPT, TLCD1, TMEM72, BAZ1A, COL6A3, PRC1, TMEM45B, FBN3, ALDOA, SCNN1B, HOXB3, PCDH12, CLEC7A, RIC3, UST, SLC15A3, BCL6B, FOXJ3, ATP6V0A4, LILRB2, CA2, NPM2, SLC1A3, MYO1G, PDK1, LLGL2, MZT2A, TENT5B, EIF1AY, MAN1C1, CHI3L2, THSD4, STING1, ZNF683, HEYL, EIF4EBP3, BICDL1, GRM8, CD86, UBE2L6, GRB7, MFAP4, VSIG1, NPHS2, SLC6A17, AXL, UPP2, ETS1, RASSF2, BATF3, LGALS9, PLCL1, GCGR, CDC45, CD200, UGT2A3, STRA6, GPR4, LRRC75B, SLAMF8, GLIPR1, KISS1R, NPIPB4, MYEOV, MYC, RBM11, COL6A2, PCDH17, AHCYL2, KCTD1, PROCR, RIN1, IGFLR1, GULP1, PLXND1, VANGL2, PLA2G4F, MOXD1, CD52, CENPF, HLA-DOA, OXNAD1, PKIA, SERPINE1, TCEAL2, STAT4, BDKRB2, TRIM14, C1S, HLA-DMB, HPD, MECOM, ARHGAP9, SPINK1, FXYD5, SLC33A2, VAV3, UGT2A1, SERPINA3, ARSL, IL18BP, MCOLN3, ACY1, PHGDH, TYMS, CXCL9, CCDC88B, APOO, CASR, REEP6, BLNK, SDC3, AGT, GPR27, PSTPIP1, ADSS1, HLA-DPA1, CLCN5, RAMP1, ACSF2, CLEC14A, GCOM1, NR0B2, PMP22, MT-ND3, ITK, MARVELD2, MACROD1, PLPP4, RERGL, KCNK9, CXCR6, CDO1, MPP7, PPP1R1C, NID1, CYP24A1, TMEM164, CTSZ, CTNNAL1, PXDN, AK3, GIMAP7, HEY1, CFP, CPNE2, HIBADH, TNFRSF4, THEMIS2, ADAMTS16, TYMP, CD8A, TROAP, PALM3, HAO2, CLMB, SLC16A11, SEZ6L2, GLIPR2, S100A2, COLGALT1, SCARF1, ST8SIA4, DEGS2, AURKB, NUDT4, SCNN1G, CD96, CAVIN3, PI16, SPHK2, FREM2, RIMBP2, CCL18, CYSTM1, CD53, DDX25, TTYH3, EHBP1L1, TOX, SLC11A1, NFKBID, ISG20, MATK, NFKB2, FDXR, LY96, NUDT4B, DERL3, BNIP3L, TACSTD2, KNG1, BCL2A1, SMTNL2, VSIG4, ST14, IGFBP3, MAP4K4, NPDC1, ATP1A1, ITPRIP, GATA3, C4B, ADORA3, NICN1, CLDN10, FOXS1, MT1E, ARHGDIB, CLDN19, GCNT4, XPNPEP2, IL12RB1, SDC1, HLA-DRB1, LRRC17, CLEC12A, DCN, KIFC1, CEMIP2, HRG, ACOT12, SNX20, PTPRD, CLMP, NIPAL1, PRUNE2, DDB2, ARHGEF38, IL2RG, DES, GRK5, MYO3A, FCGR2C, ARHGAP30, HLA-DQA2, HPCAL4, COL4A6, HLA-DRA, PGM5, CYP4F3, ADAMDEC1, INHBB, DIRAS2, DPYSL3, BIRC5, PROZ, AGR2, COL15A1, BIN2, SERPINA1, DPP6, ERVMER34-1, LAMA2, ATP6V1A, NREP, SQOR, BTC, BTN3A3, CARMIL1, CCDC178, AMPH, ACLY, SOSTDC1, PLVAP, COBLL1, SLIT2, UPK1B, ADM2, RAP1GAP, PNMA8A, RRM2, SLC38A3, CALHM6, DOCK10, PARM1, PRDX4, BRINP3, FJX1, BIRC3, TMEM273, RHCG, AOAH, SPARC, PRDM16, HES4, NDC80, OR51E1, IGF2BP2, NUDT10, ANGPTL2, RBP7, SH3GL1, RNF149, AK1, SIGLEC9, H4C11, CD300LF, TNFSF8, MRAP2, CES1, MAP7D2, OASL, TNFRSF1B, FOXC1, SEMA3B, ACOT11, PTGFRN, GJB1, CSF3R, GIMAP1-GIMAP5, QPRT, FLT1, CYSLTR1, IL15RA, COXFA4L2, STAB1, HOXD8, GRAMD1C, HLA-DOB, DDN, CLIC5, CXCL11, ANXA4, CYBA, LEPROTL1, ADAMTS4, ENPEP, AP1M2, CARD16, SVOPL, PFN2, ISG15, IL32, PDIA5, CADM4, RASSF5, TIMP1, VEGFA, COL5A2, RGCC, BBC3, BUB1, CASZ1, ATRNL1, SLC47A2, HAPLN1, CD7, CCL21, CDHR5, TASL, TMEM44, BTBD16, PLCXD2, NPIPA8, POGLUT3, TENM1, CAVIN1, BID, PTPRO, LURAP1, MYO3B, IGFBP2, UHRF1, GINS2, HLA-F, SMIM22, FZD1, TRNP1, GPR65, SLC2A1, TBXAS1, ADGRF3, SEMA6A, MSI2, ARID5A, KLHL14, GABRP, NDRG1, MAGI3, PDZRN3, SELPLG, CLSTN2, SYPL2, ST6GAL1, HFE, CLEC4A, ABHD17C, TLCD3A, MAP1B, ANGPTL4, SYNE4, AGR3, ARHGAP8, SLC9A3, HS3ST2, CAPN12, SIRPA, MAP3K14, C1QTNF7, RPS2, SORCS2, SLAMF7, TMC4, PRDM1, SLC44A4, MISP, ATP12A, JMY, CCDC181, LIX1, EGF, PLA1A, EGLN3, SPSB1, APOL6, SLCO2B1, THBS2, ABTB2, OAS1, PODXL2, WLS, SPC24, SFXN5, SETMAR, ADGRG6, LDLR, KDR, ZNF98, MT1X, PDLIM3, HSPB6, PREX1, SIGLEC14, BTBD19, TCIM, TNFSF13B, RIT1, ENO1, P2RX7, UGT8, TCF21, MMP14, MYL3, HSD11B2, BNIP3, DOC2A, CIMAP1B, EDIL3, BCL2L10, MBOAT2, UGT1A3, PNCK, GNG11, FBLN1, IGSF6, NDNF, TRIM9, SAP30, IL2RB, CYBB, ALOX5AP, DUSP9, HLA-DPB1, NETO2, FXYD3, GLIS1, UNC13D, CDKN1C, IRX2, CEACAM21, PROX1, MT1M, UCHL1, AGXT, ACKR1, CXCR4, QRFPR, RAC2, CETP, IRF8, CRTAC1, RBP4, PDP2, LIPG, NTM, MT1F, SPON2, PSMB8, KLF5, GJB2, NGF, ALKAL2, ALDOB, DCXR, GPM6B, P2RY13, HIGD1B, CYGB, PAK6, HSD3B7, LCP2, MACROH2A2, CCR1, TNNC1, TAF1D, FMO5, LIPH, BIRC7, APOBEC3G, SCN2A, LDHD, RAB42, UTY, VWF, NID2, L2HGDH, FABP7, CDH2, DMRTC1B, PHLDA3, ENAM, E2F1, FGF9, ZNF385B, SHISA2, C6orf132, ADGRL4, LINGO1, OXGR1, SGK2, RAB11FIP4, SLC23A1, BEX2, DIRAS1, FSCN1, RGN, ACSL4, BMP1, GPR183, FAM169A, SCGN, PKHD1, NBPF8, SLCO1C1, GGT1, MILR1, TMEM176A, FGFR2, SAMD3, HSPB7, CD2, METTL26, C3orf70, NOTCH3, CCDC13, IL3RA, FYB2, SYNJ2BP, CWH43, SLC2A3, SCARB1, CBLN3, PGAM2, CENPK, GIMAP2, KRABD1, MNDA, ADH1C, PDLIM1, C1orf116, TPI1, HMGCS2, SLC15A2, NRARP, S100A8, FBLN5, KLF15, LRRN4, RAB7B, TTR, PLIN2, ANGPTL1, MUC20, SIGLEC8, EFNA3, NAPSA, FAM47E-STBD1, GSTM1, RHEX, CIART, FAS, SLC25A48, SNX33, ACAT1, HOMER1, PPP1R3B, HACD3, PILRA, KLK6, MT-CO2, PTPN3, MAMDC2, PLEKHB1, FCAMR, CCNA2, PFKP, CA9, GBP5, LIPA, CTH, IFI27, NR3C2, CADPS2, C14orf132, ETV4, HMOX1, CHODL, GUCA2B, PTGFR, PHKA2, PLAAT3, MTCP1, SNX10, FRMD1, CP, SCN4B, COL4A5, TMEM200A, C1orf162, PMEPA1, MTURN, OR2I1, EXOC3L4, MYDGF, FATE1, ESRP2, KIF9, YBX3, FOXI2, COL4A2, CD36, SEL1L3, FYB1, MFSD6L, MAB21L4, SLC16A12, MTCL1, COL4A4, HLA-DRB5, SIGLEC1, SLC6A3, CMTM4, CORO1A, SYP, PLG, S1PR1, FABP6, NCF2, ABTB3, RNF150, CDH1, BTN3A1, CCDC88A, TNFAIP8, DAB2, APOD, NKG7, PDGFD, MCUB, LONRF2, PLAUR, TMEM91, PTPRM, WDR54, PLCG2, JPH4, FOXM1, TNFRSF10B, EPN3, MPEG1, TBX3, LAIR1, SIRPG, PRSS3, VAT1L, PCDHGB5, PRR15L, TEK, GNLY, FAM193B, SLC25A35, HYKK, TDRD9, GPR143, SACK1G, AMFR, CD300C, CDT1, SLC22A8, ABCA8, IKBIP, CD109, TAGLN3, PALD1, FCMR, GGTA1, LRRC2, PSCA, KCNJ10, SLC1A4, CCBE1, CDH3, LAPTM5, IFI44L, CCL5, FDX1, RAP1GAP2, SLC37A4, EHD2, CXCL10, SYNM, RDH10, LOC102723407, SCIMP, TLE2, DNAJC6, TMEM207, INPP5J, UQCRFS1, TAPBP, MYZAP, GSTA1, TAGAP, GPC3, PC, EBI3, MXD3, DTX2, TMSB10, CFB, CENPM, PRELP, DUSP26, B3GNT5, CCL4L2, CCND2, AP3S1, EPS8L1, SLC5A3, VASH1, APOC3, SPATA18, AMBP, AZGP1, TMEM252, EVPL, MPP2, HLA-DQB1, LST1, NUAK2, OCLN, PNMA2, HSPA2, MDM2, TMEM176B, DMKN, PRR11, PLXDC1, SLC25A30, CDKN2A, ADAP1, KLRB1, FGF11, COL23A1, BMERB1, IFI44, HOXB8, UBE2C, TMEM238L, SMPDL3A, PPM1K, SACK1F, FECH, ANKRD2, ACE, FKBP10, ESM1, OAT, ASS1, FN1, MAP3K15, SLC15A4, BEX5, EDNRA, HEY2, SLC29A2, TNNT2, TUBA1B, FRK, LARS2, LYPD6, TNFAIP2, MS4A7, NHLRC4, LRP1, CAV1, CYP26B1, PROS1, CTSH, ITM2C, CYB5R2, HAVCR2, NPIPB5, KCNQ1, GRIK5, ERO1A, KCNK13, CTXN1, TUBA1A, THRB, AQP3, BATF, USP9Y, TOX3, RASD2, FGD2, VSIG8, MUC3A, BTN3A2, CTDSPL, MOB3A, PRKCA, CHGB, PVALB, CDK18, PLD4, SLC17A3, KITLG, CCNB2, TLR7, HLA-DQB2, GLDC, SERPINF2, RELT, TCAF2, DDIT4, CYP4F2, ARHGEF39, LOX, COL27A1, MAPT, TMEM86A, PLXNB1, ERICH4, B2M, NNT, LILRB1, CLCNKB, XAF1, DOK2, SLC34A2, SH2D2A, RRAD, GPRC5A, FANCI, FAM107A, LPXN, PDHA1, LMO3, NUPR1, NPNT, BDH1, MKI67, ARL4C, ANGPT2, G6PC1, COL5A1, CLEC1A, LRRC25, STAP1, HOXB6, SERPINF1, PML, PPP1R13L, PPP1R3G, CEP55, DPYSL2, GUCY1A1, CALML3, CD8B, MUC12, NPY5R, GMPR, CASP1, DNAJC22, NMI, SLA2, CAT, STC2, VWCE, OSCAR, IL10RA, FREM1, TRIM2, GMDS, FBXO2, NCS1, MMP9, KIT, ACAP1, SPN, SIM2, KCNIP3, LILRA2, SLC38A4, MELK, GAL3ST3, EMX1, ATP2C2, AKAP3, EFHD1, NRP1, SLC13A3, DHRS11, WNT9B, PTTG1, KNTC1, CD99, P3H1, C11orf52, GRB14, SOX6, CKMT1B, MFNG, HOXB5, PTPRC, STMN3, JAZF1, HSPA6, ASF1B, RASSF4, STOX1, GPR85, GRHL2, CLEC18C, CCL11, CTHRC1, SACK1B, F3, MAPK15, NIBAN1, CDS1, CGN, DOCK8, TRPV2, CNKSR1, OLIG1, GJA1, ABAT, BCL9, CLNK, RARRES2, H2BC12L, CLEC2B, ATP6V1B1, BIK, NLRC5, IKZF3, FRAS1, ATP11A, UBD, LAMA4, LZTS1, PAX8, FAM81A, RPL36, NCCRP1, SAMD14, CD44, DUSP1, SEC14L6, GPD1L, PLEKHG3, ARHGEF6, ANXA3, HECW1, MPC1, NLGN1, RNF43, ARL4D, BEX1, CCL3L3, HOGA1, RGS14, CDKN3, USP53, SLC35G2, AGMAT, RUNX3, EPB41L5, PLEKHO1, ERBB4, MMP11, DPP9, EYA4, RHBDF2, ANG, KCNJ1, NEFL, CGNL1, GOT1, PGK1, CTSS, COX4I2, SLC43A1, COL9A3, PTGS1, IL17RE, SGPP1, OXCT1, CAPN6, PLCB2, NXPH2, LYZ, FSTL1, ACAD8, PDE10A, NEBL, TMEM178A, PILRB, ANKRD45, GPM6A, CD3D, CSF2RB, RBM47, SLC12A5, NUPR2, MYADM, PECAM1, TNFRSF6B, SLC26A7, PCCA, ECSCR, PLLP, IGF2, ATP5MC3, CHAC1, ZNF692, CLMN, SLC22A6, CCR5, SNURF, SULT1A2, KLHL13, ANXA1, GPRC5B, LY86, TREH, GPC5, HK3, TMEM213, CES4A, PGGHG, L1CAM, CLEC18B, CDKN1A, ZNF395, PRIMA1, GGT6, ANO5, CDON, SIT1, FAHD2B, UBC, ZNF503, GAL3ST4, PLA2G4A, STAMBPL1, SEMA3D, PRELID2, NNMT, ZNF44, LMNB1, GPX2, HCLS1, MT3, PLK2, APLN, PFKM, CD40, SORD, C5orf46, P2RY1, CCDC8, ZDHHC2, ADIRF, WDFY4, ELF5, LZTS3, ARHGAP24, IGSF11, COL4A3, EEIG1, RAB15, SLPI, MYO5C, GATA2, REG1A, KCNMA1, ADGRA2, ABCC3, DOK3, KCNJ13, AFAP1L1, CFAP221, CDH16, LHFPL2, DMRT2, VWA7, IRX1, TMEM92, CHN2, PCLAF, SLFN13, CCL4, RGS1, PLXNC1, PAQR7, KCNE4, CCL20, NRP2, POPDC2, TMEM255B, SNAP25, SLC39A4, THSD7A, TIGIT, PBX1, GBP4, PLAC9, ERP27, SMOX, OSMR, IGLL5, FAM222A, ABO, CD6, PDE1A, TPSB2, LRRC43, JAK3, PIPOX, TNNI1, ADAMTSL1, GPD1, TNIP1, APOBEC3C, PKP3, TEX11, RGS5, CD163, FBXL16, SCN1B, SAMD11, C5AR1, CD33, ABCB1, CBLC, KRABD3, DEFB1, EPCIP, GALNT16, GPT2, CKMT2, PDGFRA, CDH4, HOXD10, CCDC74A, GDF15, USH1C, MICOS10-NBL1, F2RL3, FOXI1, CD84, HLA-DQA1, TBC1D4, ADGRE5, KLK1, KLC3, GZMH, NFATC2, PGF, NPHS1, KDF1, TIMD4, COL9A2, CST7, AFM, ARPC1B, HIGD1A, DAPL1, TSPAN33, LYPD6B, AUH, CYS1, ENOX1, MAP3K7CL, FRMD7, TMPRSS3, DISC1, SLC22A12, C1QB, PLCXD3, PPP1R1B, LHX1, CHRDL1, TNFRSF14, FAM3B, LPIN3, ACSM5, PDE1B, TBX15, FABP1, CD93, DIO1, PLA2G7, SPARCL1, C1QL1, SLFN11, FCGR3A, PAGR1, B3GNT4, ARHGEF1, GPR15LG, SIGLEC7, COL1A2, COL4A1, KRT19, PHLDA1, CCDC160, HLX, PRRG2, ADAMTSL4, TIPE2, MZB1, CDH5, CYP39A1, DEGS1, WASF3, SLC39A14, SH2D1A, SLC47A1, PCSK6, HLA-DMA, NCOR2, PLAU, FMNL1, SRGAP3, VAV1, IRX3, RALGPS1, TMEM45A, GNA15, NDUFS1, AMT, CSPG4, ACADM, PALM, RASL11B, PSMB9, MAOA, EXOSC5, KCNJ16, PTPN12, HS6ST1, PARVG, SLC5A2, VSIG2, ATP8B3, ADGRE2, SLC2A5, ADM, CLDN7, HS6ST2, CDC6, LYNX1, N4BP2L1, CHSY3, RANBP3L, HLA-E, WSCD2, TM4SF18, SLC5A1, DIPK2B, MYORG, RAPGEF3, SLC4A1, DGKZ, PRF1, COL21A1, CRB2, DGKD, SPI1, MRGPRF, ADRA2C, SPOCK1, PLOD2, APOBEC3D, ABCA1, PAQR4, VNN2, GJA4, FCGR2B, HHLA2, PARD3B, PCCB, EYA2, OVCH2, KDM5D, VWA1, AHNAK2, PEPD, NPIPB3, SLC7A8, RAC3, ALDH1A2, ENPP3, NR1I3, CKB, SLC27A3, CYP2B6, FOLR2, GYG2, MDK, FLI1, SLC6A19, PROC, DDI2, SLC9A9, ANKRD37, GRAMD1A, OGN, PTPRE, IFI16, TMEM174, INPP5D, FPR3, EHF, ETNK2, RASSF8, RALYL, OAS3, CAB39L, CENPH, LPAR6, RFLNB, SHROOM3, ARMH4, SIRPB1, DOK1, ADH6, LRP2, KLHL3, SLC4A3, TM7SF2, MATCAP1, ATG16L2, MEST, FAM153A, ADAMTS15, HYAL1, CAMK1D, PCK1, LAT, SLAMF6, GP2, LUM, PCDH9, CLEC5A, ADAMTS2, MPZL2, FABP5, HLA-B, DCDC2, SLC4A11, PANK1, TOP2A, MARVELD1, ICAM1, DAO, TACC3, PEBP1, ALPK2, UNC5B, EXOC3L1, BCAM, SFXN2, ACP3, SDS, FMNL3, GPSM3, SLC15A1, ARHGAP25, B4GALNT3, DOCK2, LRRN2, CALB1, PFKFB2, CPM, MYH14, TSPAN18, DLX5, KCNAB1, SLC22A13, GBP1, PCDHB5, FANCA, ACSL6, COXFA4, DYSF, POSTN, KLRG2, NLRP2, C2orf15, CDKL1, TFAP2B, ALDH6A1, RIMKLA, CAPS, PSAT1, MPPED2, LCN12, CYP1B1, GDF7, COL5A3, NT5DC3, CYTH4, CA10, ARNT2, PPARGC1A, PAPPA, C1orf226, SH3GL2, ENPP2, AIF1, PTGES, SPRY4, ARHGAP42, SEMA3F, TRAF3IP3, JAML, IGSF3, ARHGEF26, LGI4, IL7R, CRABP2, ARG2, UGT3A1, FHOD1, RASD1, FCN1, PAH, SPINK13, LAMC2, HOXA4, CDC50B, CKLF, SLC16A3, ERMP1, ZP3, ATP2B4, CLK4, TYRO3, FLRT3, SSC4D, MTFP1, CYTIP, SLC17A9, CLDN14, DPEP1, MCM5, CD1D, FHL1, STAC3, ANO4, COBL, TPD52L1, TMEM233, GABRE, RGS10, SH3BP2, FAM151A, TRIB3, PCED1B, HSPG2, APOH, GJC1, LY9, USP2, ADH1B, CYRIA, NTN4, SCIN, GZMB, ADORA1, EIF4EBP1, P2RY8, GLS2, RDH5, MICALL2, TGFA, MAL, RPL36A, SC5D, GAL3ST1, RACK1, TUBB2B, LDLRAD3, DEF6, C19orf33, GSTO2, SPTB, AKR7A3, PRAM1, RASA3, EVI2B, SLC41A2, SFRP1, AGER, PCDHB10, ZAP70, P4HB, CIDEB, TRPM3, MMEL1, OLR1, H3C10, POGLUT2, CD70, IL4I1, SEC24D, TMEM61, CPEB4, MS4A4A, MLKL, ADA, GZMK, SPTBN2, STUM, LAYN, CTXN3, PACRG, SLC6A8, NFE2L3, HLA-A, HECW2, TRPM2, SCPEP1, DEPTOR, CPN2, LRRK1, IL20RB, NUSAP1, BSPRY, SLC25A4, TMPRSS2, PLEKHG2, STOM, C1QC, SUCLG1, ADAMTS10, ANXA9, TRAT1, APOLD1, SLC19A2, CGREF1, CD69, TFPI, SPRY1, SERPINA5, TCF4, ADAMTS7, ABCB4, C1orf210, PLEK, KCNE1, BTG2, BTK, C1orf54, KLRK1, OVOL2, PHYHD1, ATP6V0E2, GZMM, RAB25, SEMA3G, CORO1C, CDC20, SOST, BCKDHB, MAP6, ECRG4, TGFBI, WNK1, ADGRF1, PLOD1, MALL, SMIM10L2B, DTL, LDHB, RNF212, SLC5A10, CFAP96, WNK4, COL1A1, CMTM3, CCL28, SLC13A2, FCHO1, ARHGAP15, TRPV6, HRH2, TLN2, AQP7, SPAG4, GPC6, HVCN1, SLC60A1, AFAP1L2, C7, NRBP2, SLC28A1, FGF1, EOMES, TREM2, TMEM38A, CPNE5, SLC37A2, INSYN1, COL26A1, NAP1L2, SIGLEC10, SFXN3, CALCRL, VIM, FAM167A, FBXO17, TMEM140, RBP2, CX3CR1, CXCL13, FBXL8, CD72, EML6, SH3PXD2B, SLC6A1, ANO1, RNASET2, SIRPB2, FGR, NFASC, GPR155, AP5M1, ITGB2, PYGL, SCNN1A, KIF13B, ELMO1, PPP1R1A, NHSL3, PAG1, ALS2CL, ARRDC2, APOC2, TAP1, LILRB4, HCK, AKNA, SEMA5B, HILPDA, FAP, CD48, TXNDC5, CD247, PEG3, ACTG2, FKBP11, GYPC, CTXND1, RCSD1, SERPINA4, PCP4, SREBF2, CLEC2D, CDHR1, ANKZF1, FAM171A1, ANTXR1, RPS14, SORT1, PRKCQ, FXYD4, PPP1R3C, CTSW, SULF1, MIOX, SLC27A4, GIMAP4, FCGR3B, GALNT17, SYNPO, LMX1B, EZH2, ASPHD1, SLC29A4, FAM78A, SVEP1, PCYT2, WDR90, PTGER1, GMFG, PCSK1N, HPGD, PTAFR, ATP1B1, CEP170, NELL1, HCST, RFTN1, GOT2, CLUL1, ARRB2, LSP1, PARP14, POU2F2, PGBD5, JAG2, MT1G, PIK3C2G, CCN6, ADAM28, CEBPB, VEPH1, MYO9B, DBT, FCGR2A, ST3GAL6, IDO1, SAMD12, CPAMD8, S1PR5, GRB10, TSPYL5, INTS6L, TMEM82, PRKAR2B, SCGB2A1, CD300A, NFKBIE, PLAC8, POFUT4, PFKFB4, RASAL3, DSP, MAP4K1, TBC1D24, ETV7, CCL3, C4A, NCKAP1L, AQP6, SH2B3, BMP7, PLAAT2, EDN1, ERRFI1, IRF6, PTGR1, SCD, DTX1, MAPK4, BST2, SLC16A5, CALCA, CDKN2B, ATP6V0D2, KIF20A, TP53I11, STAC2, ADAM8, EVL, TMSB4Y, SUCNR1, BMPR1B, ALDOC, MAP3K12, MSR1, TRPA1, MAP9, C1QA, KLK7, LY6G5B, PHYKPL, AGMO, EPCAM, WIPF1, RELB, PVRIG, EFHD2, UMOD, MEF2C, C16orf89, NAV2, SERPINH1, C1QTNF6, SUSD1, AQP2, DPEP2, CD68, TMEM200B, SLC6A20, PLEKHO2, INF2, FGF7, P4HA2, SAMHD1, CSF2RA, SLC26A4, ITGA5, CDH13, FAM111B, ENPP6, CRIPTO, SLC9A2, GSTM5, EPHA1, ABI3, IL16, ABCB6, FMN2, LRRK2, MYBL2, MUC15, AGAP2, EGFR, NOTCH4, HOMER2, PNP, TUBAL3, SLC34A1, CX3CL1, SCD5, RNASE2, C3, MT-CO3, NRK, DUSP15, VSIR, FADS3, NPTX2, IGFBP5, GALNT14, P4HA3, GNG2, ADTRP, TYRP1, ATP6V1H, GRAMD4, PTH1R, TLR8, MMP7, SMIM5, DARS1, CNTN1, NRM, TMEM25, PLEKHG4, PPP1R36, SLC30A2, GOLGA8A, HPCAL1, HAVCR1, SLC2A12, PADI2, MFAP3L, TMEM52B, TNFAIP3, FOLH1, PTP4A3, EPHA3, RNASE4, IRF7, GABRD, GAPT, HLA-C, CD37, DNAJC12, GRIK3, TGM2, ATP2B2, NAP1L3, FERMT3, TMEM116, CSTA, RFC2, CYP2J2, ESRRB, SLC36A2, MIF, FBP1, TNFSF9, EPHX2, F2R, TSPAN8, MET, PIP4K2C, MS4A6A, ESRRG, MCCD1, SULT1C2, RNASE6, GAD1, MRLN, SEMA6B, LGALS1, ENTPD1, DNER, LGI2, IL33R, DEPP1, PPP2R2B, ASAP3, HMCN1, PRR15, PINLYP, NTNG1, CXCR3, ALDH4A1, ATF3, SLC52A3, BHLHE41, KLHL6, PXK, GLOD5, PROM1, AQP5, FA2H, PXDC1, GPX3, PKM, APEH, CYP4A11, TUBB2A, IYD, LTB4R, SLC22A15, RHBG, RNF145, SERPINB9, RIOX2, MASP1, PON3, ITLN1, IFFO1, ADAP2, STK33, FCGR1A, CCR2, RHOBTB3, NDRG2, HUNK, C3AR1, VCAM1, ADCY3, NR4A1, GIT2, BARX2, EMP3, NRG3, GSTM3, FLRT1, ANXA2R
